Paper: PMC8006316 (part 3 of 4)
Gene lists read by software from the paper's tables and supplementary files (Rummagene). Names were converted to human gene symbols, whatever the organism studied; row order is not kept.

Column: Table_2.xlsx-mock_x_orov_DOWN-Gene_Name; Table_2.xlsx-mock_x_orov_DOWN-HGNC_SYMBOL
Caption: dysregulated by CHIKV and MAYV compared with OROV and ZIKV ( Figure 2B and **Table S2**)  All DEGs found in transcriptome for each virus  Click here for additional data file
Genes (1881): A2M, ABAT, ABCA10, ABCA12, ABCA4, ABCA7, ABCA9, ABCB1, ABCB4, ABCC2, ABCC3, ABCC6, ABCG2, ABHD13, ABR, ABRA, ABTB2, ACAP3, ACER2, ACHE, ACKR3, ACKR4, ACOT12, ACOT13, ACSM6, ACTN2, ACVR1C, ACVRL1, ADAM11, ADAM28, ADAM32, ADAM33, ADAM8, ADAMTS13, ADAMTS14, ADAMTS18, ADAMTS3, ADAMTS4, ADAMTS7, ADAMTS9, ADAMTSL4, ADAT2, ADCY10, ADCY2, ADCY3, ADCY5, ADGRB2, ADGRF3, ADGRF4, ADGRG6, ADGRL1, ADGRV1, ADH1B, ADHFE1, ADORA2A, ADRA2C, ADSS1, AFF2, AFP, AGAP5, AGAP9, AGBL2, AGBL3, AGO2, AGRN, AHRR, AIFM2, AK1, AKAP12, AKAP17A, AKAP19, AKNAD1, AKR1B15, AKR7L, ALB, ALDH8A1, ALDOB, ALG5, ALOX12, ALPK3, ALPL, ALS2CL, AMMECR1, AMY2B, ANGPTL1, ANGPTL2, ANGPTL4, ANKAR, ANKDD1A, ANKDD1B, ANKHD1-EIF4EBP3, ANKRD10, ANKRD13B, ANKRD18B, ANKRD40CL, ANKRD65, ANKRD9, ANKS1B, ANO8, ANPEP, ANXA10, ANXA2R, AOC2, AOC3, AP1G2, APLF, APOB, APOBEC3G, APOL1, APOL4, APOLD1, AQP1, ARAP2, ARFGAP1, ARFGEF3, ARHGAP23, ARHGAP27, ARHGAP4, ARHGAP44, ARHGAP45, ARHGEF16, ARHGEF40, ARL5B, ARMCX4, ARPP21, ARR3, ARTN, ASGR1, ASIC3, ASIC4, ASPDH, ATP10A, ATP13A3, ATP1A2, ATP1A4, ATP2A1, ATP2A3, ATP2B2, ATP2B3, ATP2C2, ATP6V0A4, ATP8B4, ATR, ATRNL1, AVIL, AXDND1, B3GALNT1, B3GALT1, B4GALNT3, B4GALNT4, B4GALT5, B4GALT6, BACH2, BAHCC1, BAIAP2L2, BATF2, BATF3, BCAM, BCL2L11, BCL2L2-PABPN1, BCO2, BDKRB2, BEAN1, BEST3, BEST4, BICD1, BIRC2, BIRC3, BMAL2, BMP2, BMP5, BMP6, BMP8A, BMPR1B, BRICD5, BTAF1, BTBD16, BTBD19, BTLA, BTN1A1, C11orf16, C11orf71, C11orf87, C11orf91, C11orf96, C13orf42, C13orf46, C17orf67, C1orf115, C1orf35, C20orf204, C21orf91, C2CD2, C2orf92, C3, C3orf52, C4orf54, C5AR1, C5AR2, C5orf15, C6orf58, C7, C9, CA14, CACNA1A, CACNA1E, CACNA1H, CACNA2D4, CALB1, CALML6, CAMK2A, CAMK2B, CAMK2N1, CAMK4, CAMTA2, CAPN11, CAPN13, CAPN14, CAPN15, CAPN3, CAPN8, CAPN9, CAPS, CAPS2, CARD10, CARD14, CASKIN1, CASP1, CASP10, CASP8, CASR, CASS4, CATSPERB, CATSPERE, CATSPERG, CATSPERT, CAVIN4, CBARP, CBFB, CBLN3, CBX6, CCDC13, CCDC146, CCDC148, CCDC150, CCDC17, CCDC170, CCDC194, CCDC200, CCDC38, CCDC39, CCDC40, CCDC57, CCDC62, CCDC73, CCDC78, CCDC88C, CCL2, CCL5, CCND1, CCNI, CCNL2, CCSER1, CD14, CD200, CD248, CD274, CD28, CD36, CD38, CD7, CD79B, CD93, CDADC1, CDC14A, CDH20, CDH23, CDH24, CDHR3, CDHR4, CDK18, CDK5R1, CDKL2, CDKL4, CDKN1C, CDT1, CEACAM19, CEL, CELSR1, CELSR2, CELSR3, CEND1, CEP170B, CEP295NL, CES4A, CFAP299, CFAP43, CFAP45, CFAP53, CFAP54, CFAP57, CFAP58, CFAP70, CFAP91, CFB, CFHR1, CFHR3, CFHR5, CFLAR, CFP, CGNL1, CH25H, CHD5, CHEK2, CHERP, CHMP1B, CHMP4A, CHPF2, CHRM5, CHRNA10, CHRNB2, CHST11, CHST2, CHSY1, CIC, CIITA, CILP, CIMAP1B, CKM, CLCA1, CLCA2, CLCA4, CLCF1, CLDN18, CLDN23, CLEC18B, CLIC6, CLIP2, CLK1, CLSTN3, CMIP, CMPK2, CMYA5, CNBD2, CNTF, CNTN2, CNTN3, COL11A2, COL13A1, COL16A1, COL17A1, COL18A1, COL20A1, COL21A1, COL24A1, COL25A1, COL27A1, COL4A2, COL5A3, COL6A6, COL7A1, COL8A2, COL9A2, COLEC11, CORO6, CP, CPB2, CPEB3, CPEB4, CPLX4, CPM, CPNE2, CPNE5, CPNE7, CPXM1, CRB1, CRB2, CREB5, CREG2, CRISPLD2, CRTAM, CRY2, CRYBB2, CRYGS, CSAD, CSDC2, CSF1, CSGALNACT2, CSKMT, CSPG5, CSRNP1, CSTF3, CTSS, CUBN, CXADR, CXCL1, CXCL10, CXCL11, CXCL2, CXCL3, CXCL8, CXCL9, CYB5D2, CYP17A1, CYP1A1, CYP26A1, CYP27B1, CYP2D7, CYP2E1, CYP7A1, CYSLTR2, CYTH1, CYTH2, D2HGDH, DACT3, DAPK2, DAPP1, DBNDD1, DCAF4L1, DCC, DCHS1, DCLK1, DCLK3, DCP1A, DCST2, DDX39B, DDX60, DDX60L, DENND1B, DENND2A, DGKG, DGKH, DGKQ, DHODH, DHRS12, DHX35, DHX58, DICER1, DIPK2B, DISC1, DKK2, DLEC1, DLG2, DMC1, DMTF1, DMWD, DNAAF1, DNAH1, DNAH12, DNAH14, DNAH17, DNAH5, DNAH7, DNAH8, DNAI3, DNAI4, DNHD1, DNM3, DOCK4, DOCK6, DOT1L, DPP4, DPY19L2, DRC1, DTNB, DTX1, DTX2, DTX3L, DTX4, DUOX1, DUOX2, DUSP4, DUSP5, DYNLT4, DZIP1L, EBF4, ECT2L, EFCAB8, EFHD2, EGFLAM, EGR2, EGR3, EHBP1L1, ELAPOR1, ELF3, ELK3, ELK4, ELMO3, ELOVL3, ELOVL7, EMCN, EME2, EMID1, EML6, ENO3, ENTPD7, ENTREP1, ENTREP2, EPB41L1, EPHA4, EPHB6, EPPK1, EPSTI1, ERAP2, ERBB4, EREG, ESRP2, ESRRB, ETNK1, ETS2, ETV3, ETV7, EXD3, EXTL3, F11R, F13B, F3, F5, FAM124A, FAM131B, FAM171B, FAM180A, FAM184B, FAM20C, FAM216B, FAM222A, FAM47E, FAM53A, FAM53B, FAM81B, FANK1, FAP, FASN, FAT2, FBN2, FBRSL1, FBXL13, FBXL16, FBXL17, FBXO39, FCGBP, FCN3, FER1L5, FER1L6, FGD5, FGF12, FGF2, FGF5, FGFR1, FGGY, FGL2, FGR, FHIP1A, FHL3, FHOD1, FKRP, FLACC1, FLCN, FLG, FLT4, FLVCR1, FMNL1, FMO3, FNDC10, FNDC11, FNDC3A, FNDC7, FOSB, FOSL1, FRAS1, FREM1, FREM2, FRMD4B, FRMD8, FRMPD1, FRRS1L, FRZB, FSCN2, FSD1L, FSD2, FXYD1, FYB1, FZD9, GABBR1, GABRE, GABRR2, GADL1, GAK, GAL3ST3, GAL3ST4, GALNT14, GARIN1A, GARIN1B, GAS2, GATAD2A, GATM, GBP1, GBP2, GBP4, GBP5, GBP6, GBP7, GCA, GCG, GCH1, GCM1, GCNA, GCNT2, GCSAM, GDF9, GEM, GFPT2, GFRAL, GGT7, GIMAP2, GIPC2, GIPC3, GIPR, GJA3, GJB3, GJC2, GLI2, GLI3, GLIS1, GLIS2, GMNC, GMPR, GNAL, GNAZ, GNB4, GNG4, GNG7, GNMT, GNRH1, GNRH2, GOLGA6A, GOLGA8A, GOLGA8B, GOLGA8N, GP1BA, GPATCH2L, GPBAR1, GPC1, GPR153, GPR156, GPR160, GPR183, GPR3, GPR34, GPR61, GPR85, GPRC5A, GPRC5B, GPRC5D, GPRIN3, GPSM1, GPT, GPX3, GRAMD1C, GRAMD2A, GRIA4, GRIK4, GRIK5, GRIN2B, GRIN3A, GRIN3B, GRIP1, GRIP2, GRK3, GRM5, GSDMB, GSDMC, GSTM2, GSTO2, GTPBP1, GUCA1B, GUCY2C, GUCY2F, GULP1, GYS2, HAP1, HAS3, HAUS7, HBEGF, HBG2, HCFC1R1, HCLS1, HCN2, HCN4, HCRTR2, HDAC4, HDAC9, HDX, HEATR4, HEATR5B, HEATR9, HECW2, HELB, HELZ2, HEPHL1, HERC5, HERC6, HGF, HHIPL2, HIP1R, HIPK2, HIPK3, HIVEP2, HIVEP3, HLA-DOB, HLF, HMGA2, HMGCLL1, HMGCR, HMGCS1, HOPX, HP, HPX, HR, HSD17B14, HSD17B7, HSF4, HSPB9, HSPBAP1, HTR2A, HTRA2, HUNK, HYCC2, HYDIN, HYPK, IDI1, IDNK, IDO1, IFI35, IFI44, IFI44L, IFI6, IFIH1, IFIT1, IFIT2, IFIT3, IFIT5, IFITM1, IFNB1, IFNL1, IFT80, IGDCC3, IGF2, IGFN1, IGSF11, IGSF9B, IL11, IL11RA, IL12RB2, IL15RA, IL16, IL17D, IL18BP, IL18R1, IL18RAP, IL1R2, IL1RAP, IL23A, IL36R, IL3RA, IL6, IL7, IL7R, IMPG1, IMPG2, INF2, ING5, INSIG1, INSM2, INSRR, INSYN2B, INTS1, INTS2, IQGAP2, IQSEC1, IQSEC3, IQUB, IRAK2, IRF2BPL, IRF7, IRS2, ISG15, ISG20, ISLR2, ITGA10, ITGA2, ITGA2B, ITGA9, ITGAM, ITGB4, ITGB8, ITPK1, ITPKB, IZUMO1R, IZUMO4, JAG2, JAK2, JARID2, JUP, KANK3, KAT2A, KBTBD8, KCNB1, KCND1, KCNH1, KCNH3, KCNH5, KCNH7, KCNIP2, KCNJ10, KCNJ12, KCNJ14, KCNK3, KCNK9, KCNMB4, KCNN3, KCNQ1, KCNQ3, KCNQ5, KCTD19, KDM4D, KDM4E, KDM6B, KDR, KIAA0319, KIAA1217, KIAA1549, KIAA1549L, KIAA1671, KIAA2012, KIF17, KIF26B, KIF5C, KIF6, KIFC2, KL, KLB, KLC3, KLF17, KLHDC1, KLHL15, KLHL2, KLHL29, KLHL31, KLKB1, KLLN, KLRD1, KPNA7, KPTN, KRTCAP3, KSR1, KYNU, L1CAM, L3MBTL1, LAMA5, LAP3, LASP1NB, LAT2, LATS2, LCAT, LCNL1, LDHAL6B, LDLR, LEAP2, LEFTY2, LEKR1, LENG8, LETM2, LGALS9, LGI4, LGR4, LHX9, LIF, LIFR, LILRA6, LIMD1, LIME1, LIPJ, LLGL1, LMNTD2, LMO2, LMOD3, LNP1, LNPEP, LONRF1, LONRF3, LPAR1, LPAR2, LRFN3, LRGUK, LRMDA, LRP10, LRP1B, LRP2, LRP3, LRP5, LRP8, LRRC15, LRRC32, LRRC39, LRRC3B, LRRC43, LRRC49, LRRC56, LRRC66, LRRC73, LRRC8A, LRRC8C, LRRN2, LRRN3, LRRN4, LRTM2, LRTOMT, LSMEM1, LSS, LTB4R, LTB4R2, LTBP3, LTBP4, LTK, LY6G5B, LY6G5C, LY75, LYG1, LYPD5, LYVE1, LZTS3, MAF, MAFB, MAFF, MAFK, MALRD1, MAML3, MAMLD1, MAN1A1, MAN1A2, MAN2C1, MAP2K3, MAP3K21, MAP3K5, MAP7D2, MAPK8IP3, MAPT, MARCKSL1, MARK4, MAS1, MASP2, MAST2, MB, MBD3, MC1R, MCC, MCF2, MCOLN2, MDGA1, MDH1B, MED12L, MED13L, MED15, MED26, MEF2A, MEGF10, MEGF11, MEGF8, MELTF, METRN, MEX3D, MFNG, MFSD12, MFSD2B, MGAM2, MGAT3, MGAT4A, MGRN1, MICALL2, MKNK1, MLIP, MLLT6, MLPH, MME, MMP15, MMP17, MMP21, MMP25, MMP28, MMRN1, MMRN2, MOB3C, MPIG6B, MPP4, MPRIP, MRAP2, MRC1, MROH1, MROH6, MROH8, MROH9, MRPL38, MRPS25, MSANTD1, MSH4, MSI2, MSMO1, MST1, MT-ATP6, MT-CO1, MT-CO2, MT-CO3, MT-ND3, MTARC1, MTCL2, MTHFD2L, MTSS1, MTUS2, MUC20, MUSK, MVD, MX1, MX2, MYD88, MYH3, MYH7B, MYL5, MYLK3, MYO10, MYO15A, MYO15B, MYO16, MYO18B, MYO1F, MYO3B, MYO5C, MYO7A, MYO7B, MYO9B, MYOZ2, MYOZ3, MYPN, MYRF, MYRFL, NAA25, NAALAD2, NAB1, NABP1, NACAD, NACC1, NANOS1, NAPB, NAV2, NCALD, NCEH1, NCKAP1L, NCKAP5, NCOA3, NCOR2, NCR3LG1, NDRG2, NDRG4, NEB, NEBL, NECTIN1, NEIL1, NEUROD2, NFATC1, NFATC2, NFE2L3, NFKB1, NFKBIA, NFKBIE, NFKBIZ, NGFR, NHLH1, NHSL2, NHSL3, NIBAN3, NINJ1, NINL, NIPA1, NIPAL1, NIPSNAP3B, NKD1, NKX3-1, NLGN1, NLGN2, NLGN3, NLRC4, NLRC5, NLRP14, NLRP3, NNAT, NOA1, NOCT, NOD2, NOTCH3, NOX5, NPAS3, NPIPB15, NPIPB6, NPTX1, NPTXR, NR2E3, NR3C2, NR4A1, NR4A2, NR4A3, NRBP2, NRG2, NRP2, NSG2, NSUN7, NT5DC3, NTN1, NTNG1, NTNG2, NTRK3, NUDT6, NUP210, NUP210L, NXF1, NXPE1, OAF, OAS1, OAS2, OAS3, OASL, OBSCN, OGFRL1, OGT, OIT3, OLFM3, OLFML2A, OPALIN, OR2AG1, OR52N4, OSBPL10, OSR2, OTOGL, OTULINL, OVCH1, P2RX6, P2RX7, P2RY1, P2RY11, PABIR3, PABPC1L, PABPN1, PACS2, PAGR1, PAK3, PALM2AKAP2, PAN2, PANK3, PANO1, PANX1, PANX2, PAPLN, PAQR5, PAQR6, PAQR9, PARP10, PARP12, PARP14, PARP15, PARP9, PATL2, PCBP3, PCDHA4, PCDHB15, PCDHB8, PCED1A, PCGF5, PCNX2, PCNX3, PDE3A, PDE4A, PDE4B, PDE6C, PDE9A, PDGFA, PDGFB, PDXK, PDZD2, PECAM1, PERP, PFKFB4, PGBD4, PGBD5, PGGHG, PHACTR1, PHACTR4, PHKG1, PHYHIP, PIDD1, PIEZO2, PIGL, PIK3AP1, PIK3R3, PIP5K1B, PIP5K1C, PIP5KL1, PIPOX, PITPNC1, PITPNM2, PIWIL2, PIWIL4, PJVK, PKD1L1, PKD1L3, PKHD1L1, PKIB, PKLR, PKN1, PLA1A, PLA2G12B, PLA2G4A, PLA2G4C, PLA2G6, PLAAT4, PLAC8L1, PLAUR, PLB1, PLCH1, PLCH2, PLCL1, PLEC, PLEKHA4, PLEKHA6, PLEKHA7, PLEKHD1, PLEKHG4, PLEKHG5, PLEKHH1, PLEKHH2, PLEKHM2, PLEKHS1, PLK3, PLSCR1, PLSCR2, PLSCR4, PLVAP, PLXDC1, PLXNA2, PLXNA4, PLXNB1, PM20D2, PMAIP1, PMFBP1, PML, PNN, PNPLA3, PNPLA7, PNPT1, PODXL, PODXL2, POLG2, POLN, POM121, POU2F2, POU6F1, PPARG, PPEF2, PPL, PPM1F, PPM1K, PPM1L, PPP1R12C, PPP1R42, PPP4R4, PPTC7, PRDM6, PRDM8, PREX1, PRKAR2B, PRKCE, PRLHR, PRLR, PROM2, PRRG1, PRRG4, PRRT1, PRRT2, PRSS35, PSD, PSD2, PSEN2, PSORS1C1, PSTPIP1, PTCH2, PTGER3, PTGER4, PTGR2, PTGS2, PTK6, PTPRA, PTPRB, PTPRC, PTPRE, PTPRM, PTPRO, PTPRR, PTPRZ1, PWWP2B, PXN, QRFP, QRICH2, RAB11FIP3, RAB11FIP4, RAB24, RAB27B, RAB38, RAB8B, RABGEF1, RADIL, RAG1, RAI1, RANBP17, RANBP3L, RAP1GAP2, RAPGEFL1, RAPSN, RARA, RASA3, RASEF, RASGRP3, RASL10A, RASL10B, RASL11A, RASL11B, RASSF5, RASSF8, RBBP6, RBM25, RBM33, RBM43, RBM47, RBMS1, RCAN2, RCOR1, RCSD1, RDH12, REC114, REC8, REEP3, RELB, RELN, REM2, REXO1, RFX8, RGL2, RGMA, RGPD2, RGS16, RGS22, RGS7BP, RHBDF2, RHBDL1, RHOH, RHOQ, RIC3, RIGI, RILP, RIMS1, RIN3, RIPOR3, RNASE4, RND1, RND2, RNF144A, RNF149, RNF152, RNF157, RNF207, RNF213, RNF39, RNFT2, RNPC3, RNPEPL1, RPL12, RPL18A, RPLP1, RPS12, RPS16, RPS6KA5, RPS6KA6, RPS6KC1, RPS6KL1, RPSA, RPSA2, RRAD, RRP12, RSAD2, RSPH4A, RSPO2, RSPO3, RSRP1, RTN1, RTP4, RUBCN, RUNX1, RUNX3, RXFP1, RYR1, RYR3, S1PR1, S1PR3, SACK1B, SACK1H, SAMD3, SAMD4A, SAMHD1, SAPCD2, SARM1, SAXO4, SBF1, SC5D, SCARF1, SCARF2, SCART1, SCN11A, SCN2A, SCN3A, SCN4A, SCN5A, SCNN1A, SCNN1D, SCRIB, SCUBE2, SCX, SDC3, SDC4, SEC14L2, SEC16A, SEC31B, SECTM1, SELENOI, SELENOP, SELPLG, SEMA3A, SEMA3D, SEMA3F, SEMA4A, SEMA4D, SEMA5B, SEMA6D, SEPTIN4, SERPINB9, SERPINC1, SERPINE3, SFPQ, SGIP1, SGK2, SH2B3, SH2D3A, SH2D5, SH2D6, SH3BP1, SH3GLB2, SH3PXD2B, SH3RF3, SHANK1, SHANK2, SHANK3, SHC2, SHF, SHFL, SHISA2, SHISAL1, SIDT1, SIM1, SIPA1L2, SIPA1L3, SIRAL2, SKI, SLC10A1, SLC11A1, SLC12A1, SLC12A7, SLC15A3, SLC16A10, SLC16A12, SLC16A6, SLC16A8, SLC16A9, SLC17A8, SLC17A9, SLC18A3, SLC18B1, SLC19A1, SLC19A2, SLC1A2, SLC1A3, SLC22A1, SLC22A2, SLC22A3, SLC24A2, SLC24A5, SLC25A18, SLC25A22, SLC25A27, SLC25A28, SLC25A34, SLC25A35, SLC25A37, SLC26A1, SLC26A4, SLC26A5, SLC26A7, SLC29A2, SLC29A4, SLC2A13, SLC2A4RG, SLC2A9, SLC30A1, SLC30A8, SLC31A2, SLC35G1, SLC37A1, SLC37A2, SLC39A5, SLC41A2, SLC43A1, SLC43A2, SLC44A2, SLC45A3, SLC48A1, SLC49A3, SLC4A10, SLC51A, SLC5A2, SLC6A12, SLC6A13, SLC6A16, SLC6A17, SLC6A4, SLC6A6, SLC71A1, SLC71A2, SLC7A14, SLC7A2, SLC7A5, SLC7A7, SLC7A8, SLC8A2, SLC8A3, SLC9A2, SLC9A4, SLC9A5, SLC9A8, SLC9C1, SLC9C2, SLCO1C1, SLCO2B1, SLCO4A1, SLCO5A1, SLFN11, SMCO2, SMOC1, SMPD3, SMTNL1, SMURF1, SNAI3, SNAP91, SNCAIP, SNORC, SNRNP70, SNX22, SNX31, SOCS1, SORL1, SOWAHA, SOWAHB, SOWAHC, SOX15, SOX5, SOX6, SOX8, SOX9, SP110, SPACDR, SPAG7, SPATA13, SPATA16, SPATA31G1, SPDYE21, SPG7, SPHK1, SPHKAP, SPIDR, SPIRE2, SPMAP2L, SPMIP1, SPOCK2, SPOCK3, SPON1, SPRED1, SPRED3, SPRN, SPRY2, SPRY4, SPTBN2, SPTBN4, SPTBN5, SRGAP3, SRMS, SRRM3, SRSF5, SSTR2, SSUH2, ST8SIA2, STAB1, STAP2, STAR, STARD4, STARD8, STAT2, STC1, STEAP3, STING1, STK33, STK36, STK38L, STMN3, STOML1, STPG2, STRA6, STX1B, STXBP5L, SUN3, SVIL, SYCE1L, SYNE3, SYNGAP1, SYNJ2, SYNM, SYT12, SYT14, SYT17, SYTL1, TAF1C, TAFA2, TAGAP, TAP1, TAP2, TAS2R4, TAS2R5, TAT, TBC1D16, TBC1D2B, TBC1D32, TBC1D8, TBKBP1, TBR1, TBX19, TBX3, TBXAS1, TC2N, TCF7L1, TDRD12, TDRD6, TDRD7, TDRP, TECTA, TEKT2, TEKTIP1, TEX22, TEX29, TF, TFAP2E, TG, THAP2, THBD, THBS4, THEM5, THEMIS, THEMIS2, THOC6, THSD1, THTPA, TIAM2, TICAM1, TIGD3, TIGIT, TIMM8A, TINAG, TJP2, TLCD2, TLL1, TLL2, TMC4, TMCC2, TMEM100, TMEM106A, TMEM119, TMEM140, TMEM170B, TMEM178A, TMEM182, TMEM184A, TMEM191C, TMEM229B, TMEM232, TMEM236, TMEM245, TMEM253, TMEM40, TMEM41B, TMEM44, TMEM50B, TMEM74, TMEM81, TMPRSS5, TMTC1, TMTC2, TNFAIP2, TNFAIP3, TNFAIP8, TNFRSF10A, TNFRSF10B, TNFRSF10D, TNFRSF11A, TNFRSF14, TNFRSF1B, TNFRSF9, TNFSF10, TNFSF12, TNFSF13B, TNIK, TNK1, TNK2, TNXB, TOGARAM2, TOR4A, TOX, TP63, TPRG1, TRABD2A, TRAF1, TRANK1, TREH, TREX2, TRHDE, TRIM14, TRIM25, TRIM26, TRIM36, TRIM44, TRIM56, TRIM66, TRIM69, TRIM72, TRIML2, TRIO, TRMT9B, TRNP1, TRPC1, TRPC3, TRPM3, TRPV1, TRPV4, TSKU, TSLP, TSPAN18, TSPYL6, TTC39A, TTLL3, TTYH3, TULP4, TWSG1, TXK, TXLNB, TYMP, TYSND1, UBA7, UBAP2, UBE2L6, UBOX5, UBQLNL, UBXN11, UCN2, UGT3A1, UHMK1, ULK1, UNC13A, UNC13D, UNC5C, UNC79, UNC80, UNC93B1, UPB1, UPK1B, UPK3B, USP18, USP44, USP45, USP49, USP6, UTS2B, VAMP1, VANGL2, VCAM1, VMAC, VOPP1, VPS36, VPS9D1, VSIG10L, VSIR, VTN, VWC2L, VWCE, VWF, WBP1, WDFY4, WDR37, WDR86, WDR91, WDR97, WFIKKN2, WHRN, WIZ, WNT16, WNT2B, WSB1, XAF1, XIAP, XIRP1, ZBP1, ZBTB21, ZBTB43, ZBTB46, ZC3H12A, ZC3H12C, ZC3H12D, ZC3HAV1, ZCCHC24, ZDHHC11, ZDHHC23, ZDHHC8, ZFC3H1, ZFHX3, ZFP36L2, ZFP41, ZFPM1, ZFPM2, ZFTA, ZFYVE27, ZNF107, ZNF117, ZNF124, ZNF219, ZNF224, ZNF267, ZNF333, ZNF358, ZNF385A, ZNF423, ZNF432, ZNF469, ZNF587B, ZNF597, ZNF675, ZNF682, ZNF697, ZNF707, ZNF77, ZNF814, ZNF83, ZNF841, ZNF843, ZNF878, ZNFX1, ZNRF2, ZNRF3, ZPLD1, ZRSR2, ZSWIM6, ZZEF1

Column: Table_2.xlsx-mock_x_orov_DOWN-HGNC_ID
Caption: dysregulated by CHIKV and MAYV compared with OROV and ZIKV ( Figure 2B and **Table S2**)  All DEGs found in transcriptome for each virus  Click here for additional data file
Genes (1881): A2M, ABAT, ABCA10, ABCA12, ABCA4, ABCA7, ABCA9, ABCB1, ABCB4, ABCC2, ABCC3, ABCC6, ABCG2, ABHD13, ABR, ABRA, ABTB2, ACAP3, ACER2, ACHE, ACKR3, ACKR4, ACOT12, ACOT13, ACSM6, ACTN2, ACVR1C, ACVRL1, ADAM11, ADAM28, ADAM32, ADAM33, ADAM8, ADAMTS13, ADAMTS14, ADAMTS18, ADAMTS3, ADAMTS4, ADAMTS7, ADAMTS9, ADAMTSL4, ADAT2, ADCY10, ADCY2, ADCY3, ADCY5, ADGRB2, ADGRF3, ADGRF4, ADGRG6, ADGRL1, ADGRV1, ADH1B, ADHFE1, ADORA2A, ADRA2C, ADSS1, AFF2, AFP, AGAP5, AGAP9, AGBL2, AGBL3, AGO2, AGRN, AHRR, AIFM2, AK1, AKAP12, AKAP17A, AKAP19, AKNAD1, AKR1B15, AKR7L, ALB, ALDH8A1, ALDOB, ALG5, ALOX12, ALPK3, ALPL, ALS2CL, AMMECR1, AMY2B, ANGPTL1, ANGPTL2, ANGPTL4, ANKAR, ANKDD1A, ANKDD1B, ANKHD1-EIF4EBP3, ANKRD10, ANKRD13B, ANKRD18B, ANKRD40CL, ANKRD65, ANKRD9, ANKS1B, ANO8, ANPEP, ANXA10, ANXA2R, AOC2, AOC3, AP1G2, APLF, APOB, APOBEC3G, APOL1, APOL4, APOLD1, AQP1, ARAP2, ARFGAP1, ARFGEF3, ARHGAP23, ARHGAP27, ARHGAP4, ARHGAP44, ARHGAP45, ARHGEF16, ARHGEF40, ARL5B, ARMCX4, ARPP21, ARR3, ARTN, ASGR1, ASIC3, ASIC4, ASPDH, ATP10A, ATP13A3, ATP1A2, ATP1A4, ATP2A1, ATP2A3, ATP2B2, ATP2B3, ATP2C2, ATP6V0A4, ATP8B4, ATR, ATRNL1, AVIL, AXDND1, B3GALNT1, B3GALT1, B4GALNT3, B4GALNT4, B4GALT5, B4GALT6, BACH2, BAHCC1, BAIAP2L2, BATF2, BATF3, BCAM, BCL2L11, BCL2L2-PABPN1, BCO2, BDKRB2, BEAN1, BEST3, BEST4, BICD1, BIRC2, BIRC3, BMAL2, BMP2, BMP5, BMP6, BMP8A, BMPR1B, BRICD5, BTAF1, BTBD16, BTBD19, BTLA, BTN1A1, C11orf16, C11orf71, C11orf87, C11orf91, C11orf96, C13orf42, C13orf46, C17orf67, C1orf115, C1orf35, C20orf204, C21orf91, C2CD2, C2orf92, C3, C3orf52, C4orf54, C5AR1, C5AR2, C5orf15, C6orf58, C7, C9, CA14, CACNA1A, CACNA1E, CACNA1H, CACNA2D4, CALB1, CALML6, CAMK2A, CAMK2B, CAMK2N1, CAMK4, CAMTA2, CAPN11, CAPN13, CAPN14, CAPN15, CAPN3, CAPN8, CAPN9, CAPS, CAPS2, CARD10, CARD14, CASKIN1, CASP1, CASP10, CASP8, CASR, CASS4, CATSPERB, CATSPERE, CATSPERG, CATSPERT, CAVIN4, CBARP, CBFB, CBLN3, CBX6, CCDC13, CCDC146, CCDC148, CCDC150, CCDC17, CCDC170, CCDC194, CCDC200, CCDC38, CCDC39, CCDC40, CCDC57, CCDC62, CCDC73, CCDC78, CCDC88C, CCL2, CCL5, CCND1, CCNI, CCNL2, CCSER1, CD14, CD200, CD248, CD274, CD28, CD36, CD38, CD7, CD79B, CD93, CDADC1, CDC14A, CDH20, CDH23, CDH24, CDHR3, CDHR4, CDK18, CDK5R1, CDKL2, CDKL4, CDKN1C, CDT1, CEACAM19, CEL, CELSR1, CELSR2, CELSR3, CEND1, CEP170B, CEP295NL, CES4A, CFAP299, CFAP43, CFAP45, CFAP53, CFAP54, CFAP57, CFAP58, CFAP70, CFAP91, CFB, CFHR1, CFHR3, CFHR5, CFLAR, CFP, CGNL1, CH25H, CHD5, CHEK2, CHERP, CHMP1B, CHMP4A, CHPF2, CHRM5, CHRNA10, CHRNB2, CHST11, CHST2, CHSY1, CIC, CIITA, CILP, CIMAP1B, CKM, CLCA1, CLCA2, CLCA4, CLCF1, CLDN18, CLDN23, CLEC18B, CLIC6, CLIP2, CLK1, CLSTN3, CMIP, CMPK2, CMYA5, CNBD2, CNTF, CNTN2, CNTN3, COL11A2, COL13A1, COL16A1, COL17A1, COL18A1, COL20A1, COL21A1, COL24A1, COL25A1, COL27A1, COL4A2, COL5A3, COL6A6, COL7A1, COL8A2, COL9A2, COLEC11, CORO6, CP, CPB2, CPEB3, CPEB4, CPLX4, CPM, CPNE2, CPNE5, CPNE7, CPXM1, CRB1, CRB2, CREB5, CREG2, CRISPLD2, CRTAM, CRY2, CRYBB2, CRYGS, CSAD, CSDC2, CSF1, CSGALNACT2, CSKMT, CSPG5, CSRNP1, CSTF3, CTSS, CUBN, CXADR, CXCL1, CXCL10, CXCL11, CXCL2, CXCL3, CXCL8, CXCL9, CYB5D2, CYP17A1, CYP1A1, CYP26A1, CYP27B1, CYP2D7, CYP2E1, CYP7A1, CYSLTR2, CYTH1, CYTH2, D2HGDH, DACT3, DAPK2, DAPP1, DBNDD1, DCAF4L1, DCC, DCHS1, DCLK1, DCLK3, DCP1A, DCST2, DDX39B, DDX60, DDX60L, DENND1B, DENND2A, DGKG, DGKH, DGKQ, DHODH, DHRS12, DHX35, DHX58, DICER1, DIPK2B, DISC1, DKK2, DLEC1, DLG2, DMC1, DMTF1, DMWD, DNAAF1, DNAH1, DNAH12, DNAH14, DNAH17, DNAH5, DNAH7, DNAH8, DNAI3, DNAI4, DNHD1, DNM3, DOCK4, DOCK6, DOT1L, DPP4, DPY19L2, DRC1, DTNB, DTX1, DTX2, DTX3L, DTX4, DUOX1, DUOX2, DUSP4, DUSP5, DYNLT4, DZIP1L, EBF4, ECT2L, EFCAB8, EFHD2, EGFLAM, EGR2, EGR3, EHBP1L1, ELAPOR1, ELF3, ELK3, ELK4, ELMO3, ELOVL3, ELOVL7, EMCN, EME2, EMID1, EML6, ENO3, ENTPD7, ENTREP1, ENTREP2, EPB41L1, EPHA4, EPHB6, EPPK1, EPSTI1, ERAP2, ERBB4, EREG, ESRP2, ESRRB, ETNK1, ETS2, ETV3, ETV7, EXD3, EXTL3, F11R, F13B, F3, F5, FAM124A, FAM131B, FAM171B, FAM180A, FAM184B, FAM20C, FAM216B, FAM222A, FAM47E, FAM53A, FAM53B, FAM81B, FANK1, FAP, FASN, FAT2, FBN2, FBRSL1, FBXL13, FBXL16, FBXL17, FBXO39, FCGBP, FCN3, FER1L5, FER1L6, FGD5, FGF12, FGF2, FGF5, FGFR1, FGGY, FGL2, FGR, FHIP1A, FHL3, FHOD1, FKRP, FLACC1, FLCN, FLG, FLT4, FLVCR1, FMNL1, FMO3, FNDC10, FNDC11, FNDC3A, FNDC7, FOSB, FOSL1, FRAS1, FREM1, FREM2, FRMD4B, FRMD8, FRMPD1, FRRS1L, FRZB, FSCN2, FSD1L, FSD2, FXYD1, FYB1, FZD9, GABBR1, GABRE, GABRR2, GADL1, GAK, GAL3ST3, GAL3ST4, GALNT14, GARIN1A, GARIN1B, GAS2, GATAD2A, GATM, GBP1, GBP2, GBP4, GBP5, GBP6, GBP7, GCA, GCG, GCH1, GCM1, GCNA, GCNT2, GCSAM, GDF9, GEM, GFPT2, GFRAL, GGT7, GIMAP2, GIPC2, GIPC3, GIPR, GJA3, GJB3, GJC2, GLI2, GLI3, GLIS1, GLIS2, GMNC, GMPR, GNAL, GNAZ, GNB4, GNG4, GNG7, GNMT, GNRH1, GNRH2, GOLGA6A, GOLGA8A, GOLGA8B, GOLGA8N, GP1BA, GPATCH2L, GPBAR1, GPC1, GPR153, GPR156, GPR160, GPR183, GPR3, GPR34, GPR61, GPR85, GPRC5A, GPRC5B, GPRC5D, GPRIN3, GPSM1, GPT, GPX3, GRAMD1C, GRAMD2A, GRIA4, GRIK4, GRIK5, GRIN2B, GRIN3A, GRIN3B, GRIP1, GRIP2, GRK3, GRM5, GSDMB, GSDMC, GSTM2, GSTO2, GTPBP1, GUCA1B, GUCY2C, GUCY2F, GULP1, GYS2, HAP1, HAS3, HAUS7, HBEGF, HBG2, HCFC1R1, HCLS1, HCN2, HCN4, HCRTR2, HDAC4, HDAC9, HDX, HEATR4, HEATR5B, HEATR9, HECW2, HELB, HELZ2, HEPHL1, HERC5, HERC6, HGF, HHIPL2, HIP1R, HIPK2, HIPK3, HIVEP2, HIVEP3, HLA-DOB, HLF, HMGA2, HMGCLL1, HMGCR, HMGCS1, HOPX, HP, HPX, HR, HSD17B14, HSD17B7, HSF4, HSPB9, HSPBAP1, HTR2A, HTRA2, HUNK, HYCC2, HYDIN, HYPK, IDI1, IDNK, IDO1, IFI35, IFI44, IFI44L, IFI6, IFIH1, IFIT1, IFIT2, IFIT3, IFIT5, IFITM1, IFNB1, IFNL1, IFT80, IGDCC3, IGF2, IGFN1, IGSF11, IGSF9B, IL11, IL11RA, IL12RB2, IL15RA, IL16, IL17D, IL18BP, IL18R1, IL18RAP, IL1R2, IL1RAP, IL23A, IL36R, IL3RA, IL6, IL7, IL7R, IMPG1, IMPG2, INF2, ING5, INSIG1, INSM2, INSRR, INSYN2B, INTS1, INTS2, IQGAP2, IQSEC1, IQSEC3, IQUB, IRAK2, IRF2BPL, IRF7, IRS2, ISG15, ISG20, ISLR2, ITGA10, ITGA2, ITGA2B, ITGA9, ITGAM, ITGB4, ITGB8, ITPK1, ITPKB, IZUMO1R, IZUMO4, JAG2, JAK2, JARID2, JUP, KANK3, KAT2A, KBTBD8, KCNB1, KCND1, KCNH1, KCNH3, KCNH5, KCNH7, KCNIP2, KCNJ10, KCNJ12, KCNJ14, KCNK3, KCNK9, KCNMB4, KCNN3, KCNQ1, KCNQ3, KCNQ5, KCTD19, KDM4D, KDM4E, KDM6B, KDR, KIAA0319, KIAA1217, KIAA1549, KIAA1549L, KIAA1671, KIAA2012, KIF17, KIF26B, KIF5C, KIF6, KIFC2, KL, KLB, KLC3, KLF17, KLHDC1, KLHL15, KLHL2, KLHL29, KLHL31, KLKB1, KLLN, KLRD1, KPNA7, KPTN, KRTCAP3, KSR1, KYNU, L1CAM, L3MBTL1, LAMA5, LAP3, LASP1NB, LAT2, LATS2, LCAT, LCNL1, LDHAL6B, LDLR, LEAP2, LEFTY2, LEKR1, LENG8, LETM2, LGALS9, LGI4, LGR4, LHX9, LIF, LIFR, LILRA6, LIMD1, LIME1, LIPJ, LLGL1, LMNTD2, LMO2, LMOD3, LNP1, LNPEP, LONRF1, LONRF3, LPAR1, LPAR2, LRFN3, LRGUK, LRMDA, LRP10, LRP1B, LRP2, LRP3, LRP5, LRP8, LRRC15, LRRC32, LRRC39, LRRC3B, LRRC43, LRRC49, LRRC56, LRRC66, LRRC73, LRRC8A, LRRC8C, LRRN2, LRRN3, LRRN4, LRTM2, LRTOMT, LSMEM1, LSS, LTB4R, LTB4R2, LTBP3, LTBP4, LTK, LY6G5B, LY6G5C, LY75, LYG1, LYPD5, LYVE1, LZTS3, MAF, MAFB, MAFF, MAFK, MALRD1, MAML3, MAMLD1, MAN1A1, MAN1A2, MAN2C1, MAP2K3, MAP3K21, MAP3K5, MAP7D2, MAPK8IP3, MAPT, MARCKSL1, MARK4, MAS1, MASP2, MAST2, MB, MBD3, MC1R, MCC, MCF2, MCOLN2, MDGA1, MDH1B, MED12L, MED13L, MED15, MED26, MEF2A, MEGF10, MEGF11, MEGF8, MELTF, METRN, MEX3D, MFNG, MFSD12, MFSD2B, MGAM2, MGAT3, MGAT4A, MGRN1, MICALL2, MKNK1, MLIP, MLLT6, MLPH, MME, MMP15, MMP17, MMP21, MMP25, MMP28, MMRN1, MMRN2, MOB3C, MPIG6B, MPP4, MPRIP, MRAP2, MRC1, MROH1, MROH6, MROH8, MROH9, MRPL38, MRPS25, MSANTD1, MSH4, MSI2, MSMO1, MST1, MT-ATP6, MT-CO1, MT-CO2, MT-CO3, MT-ND3, MTARC1, MTCL2, MTHFD2L, MTSS1, MTUS2, MUC20, MUSK, MVD, MX1, MX2, MYD88, MYH3, MYH7B, MYL5, MYLK3, MYO10, MYO15A, MYO15B, MYO16, MYO18B, MYO1F, MYO3B, MYO5C, MYO7A, MYO7B, MYO9B, MYOZ2, MYOZ3, MYPN, MYRF, MYRFL, NAA25, NAALAD2, NAB1, NABP1, NACAD, NACC1, NANOS1, NAPB, NAV2, NCALD, NCEH1, NCKAP1L, NCKAP5, NCOA3, NCOR2, NCR3LG1, NDRG2, NDRG4, NEB, NEBL, NECTIN1, NEIL1, NEUROD2, NFATC1, NFATC2, NFE2L3, NFKB1, NFKBIA, NFKBIE, NFKBIZ, NGFR, NHLH1, NHSL2, NHSL3, NIBAN3, NINJ1, NINL, NIPA1, NIPAL1, NIPSNAP3B, NKD1, NKX3-1, NLGN1, NLGN2, NLGN3, NLRC4, NLRC5, NLRP14, NLRP3, NNAT, NOA1, NOCT, NOD2, NOTCH3, NOX5, NPAS3, NPIPB15, NPIPB6, NPTX1, NPTXR, NR2E3, NR3C2, NR4A1, NR4A2, NR4A3, NRBP2, NRG2, NRP2, NSG2, NSUN7, NT5DC3, NTN1, NTNG1, NTNG2, NTRK3, NUDT6, NUP210, NUP210L, NXF1, NXPE1, OAF, OAS1, OAS2, OAS3, OASL, OBSCN, OGFRL1, OGT, OIT3, OLFM3, OLFML2A, OPALIN, OR2AG1, OR52N4, OSBPL10, OSR2, OTOGL, OTULINL, OVCH1, P2RX6, P2RX7, P2RY1, P2RY11, PABIR3, PABPC1L, PABPN1, PACS2, PAGR1, PAK3, PALS2, PAN2, PANK3, PANO1, PANX1, PANX2, PAPLN, PAQR5, PAQR6, PAQR9, PARP10, PARP12, PARP14, PARP15, PARP9, PATL2, PCBP3, PCDHA4, PCDHB15, PCDHB8, PCED1A, PCGF5, PCNX2, PCNX3, PDE3A, PDE4A, PDE4B, PDE6C, PDE9A, PDGFA, PDGFB, PDXK, PDZD2, PECAM1, PERP, PFKFB4, PGBD4, PGBD5, PGGHG, PHACTR1, PHACTR4, PHKG1, PHYHIP, PIDD1, PIEZO2, PIGL, PIK3AP1, PIK3R3, PIP5K1B, PIP5K1C, PIP5KL1, PIPOX, PITPNC1, PITPNM2, PIWIL2, PIWIL4, PJVK, PKD1L1, PKD1L3, PKHD1L1, PKIB, PKLR, PKN1, PLA1A, PLA2G12B, PLA2G4A, PLA2G4C, PLA2G6, PLAAT4, PLAC8L1, PLAUR, PLB1, PLCH1, PLCH2, PLCL1, PLEC, PLEKHA4, PLEKHA6, PLEKHA7, PLEKHD1, PLEKHG4, PLEKHG5, PLEKHH1, PLEKHH2, PLEKHM2, PLEKHS1, PLK3, PLSCR1, PLSCR2, PLSCR4, PLVAP, PLXDC1, PLXNA2, PLXNA4, PLXNB1, PM20D2, PMAIP1, PMFBP1, PML, PNN, PNPLA3, PNPLA7, PNPT1, PODXL, PODXL2, POLG2, POLN, POM121, POU2F2, POU6F1, PPARG, PPEF2, PPL, PPM1F, PPM1K, PPM1L, PPP1R12C, PPP1R42, PPP4R4, PPTC7, PRDM6, PRDM8, PREX1, PRKAR2B, PRKCE, PRLHR, PRLR, PROM2, PRRG1, PRRG4, PRRT1, PRRT2, PRSS35, PSD, PSD2, PSEN2, PSORS1C1, PSTPIP1, PTCH2, PTGER3, PTGER4, PTGR2, PTGS2, PTK6, PTPRA, PTPRB, PTPRC, PTPRE, PTPRM, PTPRO, PTPRR, PTPRZ1, PWWP2B, PXN, QRFP, QRICH2, RAB11FIP3, RAB11FIP4, RAB24, RAB27B, RAB38, RAB8B, RABGEF1, RADIL, RAG1, RAI1, RANBP17, RANBP3L, RAP1GAP2, RAPGEFL1, RAPSN, RARA, RASA3, RASEF, RASGRP3, RASL10A, RASL10B, RASL11A, RASL11B, RASSF5, RASSF8, RBBP6, RBM25, RBM33, RBM43, RBM47, RBMS1, RCAN2, RCOR1, RCSD1, RDH12, REC114, REC8, REEP3, RELB, RELN, REM2, REXO1, RFX8, RGL2, RGMA, RGPD2, RGS16, RGS22, RGS7BP, RHBDF2, RHBDL1, RHOH, RHOQ, RIC3, RIGI, RILP, RIMS1, RIN3, RIPOR3, RNASE4, RND1, RND2, RNF144A, RNF149, RNF152, RNF157, RNF207, RNF213, RNF39, RNFT2, RNPC3, RNPEPL1, RPL12, RPL18A, RPLP1, RPS12, RPS16, RPS6KA5, RPS6KA6, RPS6KC1, RPS6KL1, RPSA, RPSA2, RRAD, RRP12, RSAD2, RSPH4A, RSPO2, RSPO3, RSRP1, RTN1, RTP4, RUBCN, RUNX1, RUNX3, RXFP1, RYR1, RYR3, S1PR1, S1PR3, SACK1B, SACK1H, SAMD3, SAMD4A, SAMHD1, SAPCD2, SARM1, SAXO4, SBF1, SC5D, SCARF1, SCARF2, SCART1, SCN11A, SCN2A, SCN3A, SCN4A, SCN5A, SCNN1A, SCNN1D, SCRIB, SCUBE2, SCX, SDC3, SDC4, SEC14L2, SEC16A, SEC31B, SECTM1, SELENOI, SELENOP, SELPLG, SEMA3A, SEMA3D, SEMA3F, SEMA4A, SEMA4D, SEMA5B, SEMA6D, SEPTIN4, SERPINB9, SERPINC1, SERPINE3, SFPQ, SGIP1, SGK2, SH2B3, SH2D3A, SH2D5, SH2D6, SH3BP1, SH3GLB2, SH3PXD2B, SH3RF3, SHANK1, SHANK2, SHANK3, SHC2, SHF, SHFL, SHISA2, SHISAL1, SIDT1, SIM1, SIPA1L2, SIPA1L3, SIRAL2, SKI, SLC10A1, SLC11A1, SLC12A1, SLC12A7, SLC15A3, SLC16A10, SLC16A12, SLC16A6, SLC16A8, SLC16A9, SLC17A8, SLC17A9, SLC18A3, SLC18B1, SLC19A1, SLC19A2, SLC1A2, SLC1A3, SLC22A1, SLC22A2, SLC22A3, SLC24A2, SLC24A5, SLC25A18, SLC25A22, SLC25A27, SLC25A28, SLC25A34, SLC25A35, SLC25A37, SLC26A1, SLC26A4, SLC26A5, SLC26A7, SLC29A2, SLC29A4, SLC2A13, SLC2A4RG, SLC2A9, SLC30A1, SLC30A8, SLC31A2, SLC35G1, SLC37A1, SLC37A2, SLC39A5, SLC41A2, SLC43A1, SLC43A2, SLC44A2, SLC45A3, SLC48A1, SLC49A3, SLC4A10, SLC51A, SLC5A2, SLC6A12, SLC6A13, SLC6A16, SLC6A17, SLC6A4, SLC6A6, SLC71A1, SLC71A2, SLC7A14, SLC7A2, SLC7A5, SLC7A7, SLC7A8, SLC8A2, SLC8A3, SLC9A2, SLC9A4, SLC9A5, SLC9A8, SLC9C1, SLC9C2, SLCO1C1, SLCO2B1, SLCO4A1, SLCO5A1, SLFN11, SMCO2, SMOC1, SMPD3, SMTNL1, SMURF1, SNAI3, SNAP91, SNCAIP, SNORC, SNRNP70, SNX22, SNX31, SOCS1, SORL1, SOWAHA, SOWAHB, SOWAHC, SOX15, SOX5, SOX6, SOX8, SOX9, SP110, SPACDR, SPAG7, SPATA13, SPATA16, SPATA31G1, SPDYE21, SPG7, SPHK1, SPHKAP, SPIDR, SPIRE2, SPMAP2L, SPMIP1, SPOCK2, SPOCK3, SPON1, SPRED1, SPRED3, SPRN, SPRY2, SPRY4, SPTBN2, SPTBN4, SPTBN5, SRGAP3, SRMS, SRRM3, SRSF5, SSTR2, SSUH2, ST8SIA2, STAB1, STAP2, STAR, STARD4, STARD8, STAT2, STC1, STEAP3, STING1, STK33, STK36, STK38L, STMN3, STOML1, STPG2, STRA6, STX1B, STXBP5L, SUN3, SVIL, SYCE1L, SYNE3, SYNGAP1, SYNJ2, SYNM, SYT12, SYT14, SYT17, SYTL1, TAF1C, TAFA2, TAGAP, TAP1, TAP2, TAS2R4, TAS2R5, TAT, TBC1D16, TBC1D2B, TBC1D32, TBC1D8, TBKBP1, TBR1, TBX19, TBX3, TBXAS1, TC2N, TCF7L1, TDRD12, TDRD6, TDRD7, TDRP, TECTA, TEKT2, TEKTIP1, TEX22, TEX29, TF, TFAP2E, TG, THAP2, THBD, THBS4, THEM5, THEMIS, THEMIS2, THOC6, THSD1, THTPA, TIAM2, TICAM1, TIGD3, TIGIT, TIMM8A, TINAG, TJP2, TLCD2, TLL1, TLL2, TMC4, TMCC2, TMEM100, TMEM106A, TMEM119, TMEM140, TMEM170B, TMEM178A, TMEM182, TMEM184A, TMEM191C, TMEM229B, TMEM232, TMEM236, TMEM245, TMEM253, TMEM40, TMEM41B, TMEM44, TMEM50B, TMEM74, TMEM81, TMPRSS5, TMTC1, TMTC2, TNFAIP2, TNFAIP3, TNFAIP8, TNFRSF10A, TNFRSF10B, TNFRSF10D, TNFRSF11A, TNFRSF14, TNFRSF1B, TNFRSF9, TNFSF10, TNFSF12, TNFSF13B, TNIK, TNK1, TNK2, TNXB, TOGARAM2, TOR4A, TOX, TP63, TPRG1, TRABD2A, TRAF1, TRANK1, TREH, TREX2, TRHDE, TRIM14, TRIM25, TRIM26, TRIM36, TRIM44, TRIM56, TRIM66, TRIM69, TRIM72, TRIML2, TRIO, TRMT9B, TRNP1, TRPC1, TRPC3, TRPM3, TRPV1, TRPV4, TSKU, TSLP, TSPAN18, TSPYL6, TTC39A, TTLL3, TTYH3, TULP4, TWSG1, TXK, TXLNB, TYMP, TYSND1, UBA7, UBAP2, UBE2L6, UBOX5, UBQLNL, UBXN11, UCN2, UGT3A1, UHMK1, ULK1, UNC13A, UNC13D, UNC5C, UNC79, UNC80, UNC93B1, UPB1, UPK1B, UPK3B, USP18, USP44, USP45, USP49, USP6, UTS2B, VAMP1, VANGL2, VCAM1, VMAC, VOPP1, VPS36, VPS9D1, VSIG10L, VSIR, VTN, VWC2L, VWCE, VWF, WBP1, WDFY4, WDR37, WDR86, WDR91, WDR97, WFIKKN2, WHRN, WIZ, WNT16, WNT2B, WSB1, XAF1, XIAP, XIRP1, ZBP1, ZBTB21, ZBTB43, ZBTB46, ZC3H12A, ZC3H12C, ZC3H12D, ZC3HAV1, ZCCHC24, ZDHHC11, ZDHHC23, ZDHHC8, ZFC3H1, ZFHX3, ZFP36L2, ZFP41, ZFPM1, ZFPM2, ZFTA, ZFYVE27, ZNF107, ZNF117, ZNF124, ZNF219, ZNF224, ZNF267, ZNF333, ZNF358, ZNF385A, ZNF423, ZNF432, ZNF469, ZNF587B, ZNF597, ZNF675, ZNF682, ZNF697, ZNF707, ZNF77, ZNF814, ZNF83, ZNF841, ZNF843, ZNF878, ZNFX1, ZNRF2, ZNRF3, ZPLD1, ZRSR2, ZSWIM6, ZZEF1
